Paper: PMC10154215
Source: Rummagene, which extracts columns of genes from supplementary tables. Genes are given as human symbols even where the study used another organism, and not in the table's order.

Column: 43587_2022_177_MOESM4_ESM.xlsx-peptide_counts-Identified_Proteins_149
Caption: applied FREP–MS and identified six proteins binding it (Supplementary Table 1 and Supplementary Data **2**)  Peptide spectrum count data
Genes (83): NPM1 CAP1 RBM25 TRIP12 MYH9 TOP1 POLDIP3 HNRNPR RBBP6 NFIC MNDA SAFB SLC25A6 RBM34 SPI1 SATB2 APEX1 THOC1 BAZ1A RBM14 MSH2 DEK RBMX NONO ELAVL1 DDX21 GRWD1 PPIB ACTG1 SAFB2 HMGA1 THOC6 TIAL1 THOC2 RRBP1 RBPJ FUS SFPQ RBM39 MSH3 CUX1 RBM3 HMGN1 NOLC1 UHRF1 PTBP1 PPIA PCBP1 ILF3 AHCTF1 DIDO1 XRN2 SRP14 U2AF2 MDC1 PARP1 THOC5 HNRNPD FEN1 CDC5L SLTM HNRNPL ILF2 PNKP HM13 PURB FUBP3 PSIP1 LYAR DDX18 NUMA1 SATB1 HNRNPM RBM15 THOC3 MYH8 HNRNPU KPNB1 RRP1B PPP1R3A PRPF19 SRBD1 THOC7
